Paper: PMC13651234
Source: Rummagene, which extracts columns of genes from supplementary tables. Genes are given as human symbols even where the study used another organism, and not in the table's order.

Column: 12864_2026_13193_MOESM5_ESM.xlsx-S15-Table_S15_Plastid-derived_regions_in_the_mitochondrial_genome_of_Fritillaria_unibracteata
Genes (11): ATP5PF, F12, F11, F7, F8, F9, F2, F10, F3, ID1, F5
